Paper: PMC12705464
Gene lists read by software from the paper's tables and supplementary files (Rummagene). Names were converted to human gene symbols, whatever the organism studied; row order is not kept.

Column: 41551_2025_1428_MOESM10_ESM.xlsx-Supplementary_Fig_6c-Unnamed_0; 41551_2025_1428_MOESM10_ESM.xlsx-Supplementary_Fig_6d-Unnamed_0; 41551_2025_1428_MOESM12_ESM.xlsx-Supplementary_Fig_S8a-Unnamed_0; 41551_2025_1428_MOESM12_ESM.xlsx-Supplementary_Fig_S8c-Unnamed_0; 41551_2025_1428_MOESM18_ESM.xlsx-Fig_5i-Unnamed_0; and 1 more
Genes (22): CXCL8 IL3 IL15 IL10 CXCL10 TNF IL6 CCL5 LTA IL2 IL17A CXCL9 CCL2 IL13 IL4 IFNG IL11 CCL1 IL7 ICAM1 CCL3 CCL8

Column: 41551_2025_1428_MOESM16_ESM.xlsx-Fig_3c-Unnamed_0
Genes (5): CXCL10 CCL5 CXCL9 CCL3 CCL8
